Paper: PMC10931042
Gene lists read by software from the paper's tables and supplementary files (Rummagene). Names were converted to human gene symbols, whatever the organism studied; row order is not kept.

Column: animals-14-00673.nxml-Table_1-Gene
Genes (6): BAX, POU5F1, SLC2A1, SLC2A3, SOCS2, STAT3
